Paper: PMC5628882
Gene lists read by software from the paper's tables and supplementary files (Rummagene). Names were converted to human gene symbols, whatever the organism studied; row order is not kept.

Column: pone.0185889.s008.ods-Hoja1-Unnamed_2
Caption: different genetic clusters (GC) associated with CVD risk in autoimmune diseases (Fig 2A and **S5 Table**)  Genetic content of the 10 genetic clusters associated with CVD risk across autoimmune diseases.(ODS)  Click here for additional data file
Genes (50): ADAM30, ANKRD33, ATF7IP, BOD1, C9orf72, CEMIP, CHN2, CHRM3, COMMD2, DCDC2C, FA2H, FER, FRG1, GADL1, GPM6A, GPR158, GRIK1, HIVEP2, HNF4G, HSPA12A, IL4R, INSIG2, KCNJ3, LAIR2, LGALS3BP, MAGI1, MBL2, MED13L, MGAT5, MTHFD1L, MYL12B, NPTX2, NRG1, NTAQ1, PDCD6IP, PSD3, RAB27B, RBFOX1, RIMS1, RNF152, RRAGC, SGCG, SGSM1, SIK1, SLC5A7, STPG4, TENM4, TGIF1, THSD7B, TRAT1

Column: pone.0185889.s008.ods-Hoja1-Unnamed_3
Genes (26): ACOXL, ACTL7B, ACYP2, ARGLU1, ARPIN-AP3S2, BCL11A, C1orf174, CACNA1D, CAPS2, CETN3, DSC3, DYNC1I1, ESRRG, KATNIP, NKX6-1, ODC1, OTUD1, PITPNC1, PLCB1, POU1F1, SGCG, SLIT3, ST8SIA2, TBC1D32, USP48, ZNF385B

Column: pone.0185889.s008.ods-Hoja1-Unnamed_4
Genes (52): ABCB1, ACTR3B, ADGRG3, BCL11B, BZW2, CACNA2D1, CAMTA1, CFAP61, CLRN3, CSMD1, DEFB131A, DKK3, DPP10, DYNLRB2, ELAC2, EOGT, EPHA7, ETAA1, FAM170A, GAN, GFPT2, GLIS3, GNG12, GRID1, GRIN3A, IQSEC3, KCNIP4, KCNS3, LIMCH1, MECOM, NAMPT, NFIB, NMNAT2, NPAS3, OTP, PDE8B, POM121L12, PTPRD, PYM1, RALBP1, RBPMS, RGS17, RNMT, RPL39L, SLC39A10, SLIT2, SMARCA2, SP100, SPHKAP, TMPRSS15, UTRN, ZNF516

Column: pone.0185889.s008.ods-Hoja1-Unnamed_5
Genes (41): ADGRB3, BMP2, BTN1A1, CBLN2, CDYL, CHRM3, CLMN, CLRN1, DAPK1, DIAPH3, DNHD1, EFNA5, EHF, EPHA3, EZH2, FAM181B, FAT3, GAS6, GMDS, H4C16, NDUFA8, NFIB, NMBR, OXSM, PDZRN4, PKHD1L1, PTPRD, RBM43, ROBO2, SEMA3A, SERPINB8, SLC2A10, SNRPB2, SPATS1, SRBD1, SSPN, SUCLG2, SULF2, TRIB1, TSHZ2, WLS

Column: pone.0185889.s008.ods-Hoja1-Unnamed_6
Genes (22): AKAP3, BRINP1, C1orf87, CNKSR3, EML6, EPHA6, GLI2, GRIN2A, ITPR3, LAG3, NAV3, NDUFA10, NFIB, OR4E2, PARVB, RBM20, SGCZ, SHISAL1, WLS, WSCD1, ZC3H15, ZNF696

Column: pone.0185889.s008.ods-Hoja1-Unnamed_7
Genes (39): AFF1, ARL6IP6, CBLN2, CCDC112, CDH13, CDKAL1, CMPK2, CSMD1, DPP6, EMP2, GJB6, GRID1, LAMA4, LRR1, MBD2, MBIP, MSTN, MYC, MYT1L, NUPR2, NWD1, OR4E2, OR5H6, PDE3A, PFKFB3, PPP2R2C, PRLHR, PTPRU, SBSPON, SORL1, SPAM1, STK32A, TBX3, TDRD3, TENM3, TPBG, VRK1, ZNF354B, ZNF827

Column: pone.0185889.s008.ods-Hoja1-Unnamed_8
Genes (46): ALK, ARL4A, AUTS2, BICD1, BOD1L1, CCDC6, CDC42EP3, CDH13, CEP68, CNOT6, CYRIA, ERMARD, FAM163A, FCRL5, FZD1, GABRR1, GBE1, GHITM, GPR26, HECW2, HS3ST4, IRF2, KAZN, KIF2A, KLHDC10, LMNTD1, MAP3K11, MED15, MMRN2, MVK, NTF3, PDE1C, POU6F2, PRDM7, SAXO6, SEMA4B, SLC6A1, SMPDL3A, SSTR5, STEAP3, TDRD3, TMEM132B, TRIML1, TRPM3, TRPV1, VRK1

Column: pone.0185889.s008.ods-Hoja1-Unnamed_9
Genes (28): ADAMTS18, ADGRB3, ALKBH3, ARRDC3, FAM53A, FMN1, FRMD4A, FRMD6, GRM7, IRX1, ITIH5, MBL2, MMD, NELL1, PARD3, PRDM8, PRICKLE2, RGS7, SEMA6A, SGMS1, SLC37A1, SLCO2A1, SORCS2, SPRY1, SUCLG1, THSD7B, TMEM9, UNC5C

Column: pone.0185889.s008.ods-Hoja1-Unnamed_10
Genes (37): ACTR3B, ADAMTS3, ADGRB3, BMP4, BPIFB4, CEP68, CLRN3, CNTN4, COL1A1, CRYBA4, CSNK1G3, CTNNA3, CWC27, DNPEP, DOCK1, DOK5, ESRRG, FBXW9, FHAD1, FSCB, GC, GSDMC, ITPR2, LCORL, MB21D2, MTO1, MYO16, NPY2R, PTPRN2, RGS7, SINHCAF, SLC9A9, SLCO5A1, SLITRK5, SPP2, UBE3A, ZNF675

Column: pone.0185889.s008.ods-Hoja1-Unnamed_11
Genes (50): ABCB11, ADCY8, AGBL4, AGTPBP1, ALPK1, API5, CDH4, CSNK1G3, CTTNBP2, DGLUCY, DST, EGLN3, EPHB1, ETV1, EYS, FAT4, FHIP2A, FN1, FOXC1, FSTL4, GAS7, GDPD4, GLIS3, GRIK1, HDGFL1, HIVEP2, HLA-DRA, HLX, HS3ST3B1, ISCU, KCNA6, KCP, KLK7, MBD2, NPAS3, NPBWR1, NPSR1, PABPC3, PDZD2, RTP4, RXRA, SERPINI1, SHOC1, TAFA2, TMEM42, TRHDE, TRIM29, TSHZ3, ZBP1, ZNF331

Column: pone.0185889.s006.ods-Hoja1-Unnamed_5
Caption: genome-wide significant autoimmune disease variants were identified and tested for association with CVD risk (**S3 Table**)  Genetic variants associated with autoimmune disease risk.(ODS)  Click here for additional data file
Genes (185): ACOXL, ADAM30, ADCY3, AFF3, ANKRD55, ANXA3, ARAP1, ARID5B, ATG16L1, ATG5, ATM, B3GNT2, BACH2, BANK1, BLK, BLTP3A, BORCS5, C1QBP, C1orf53, CALM3, CARD14, CARD9, CCDC88B, CCR6, CD2, CD226, CD28, CD40, CD44, CD48, CD5, CD6, CD83, CDK2, CDK4, CDK6, CDKAL1, CEBPB, CEBPG, CEP57, CHP1, CLNK, COG6, CPEB4, CREM, CRTC3, CSK, CTLA4, CXCR5, DAP, DENND1B, DLD, DNMT3B, DOK3, ELMO1, EOMES, EPO, ETS1, ETV7, FCGR2A, FCGR2B, FCRL3, FEN1, FUT2, GATA3, GPR35, GRHL2, HCK, HLA-C, HLA-DQA1, HLA-DRB1, ICOSLG, IFIH1, IFNG, IFNGR2, IKZF1, IKZF2, IKZF3, IL10, IL12A, IL12B, IL13, IL20RB, IL23R, IL27, IL2RA, IL2RB, IL6R, ILF3, IRAK1, IRF4, IRF5, IRF7, IRF8, IRGM, ITGAL, ITGAM, JAK2, JAZF1, KIF21B, LACC1, LBH, LYST, MACIR, MAP3K8, MED1, MUC19, NFIL3, NFKBIE, NOD2, NOS2, NR5A2, ORMDL3, P2RY10, PADI4, PHACTR2, PLCL2, PLD2, POLI, PPIL4, PPP5C, PRKCB, PRKCH, PRKCQ, PROCR, PTGER4, PTPN2, PTPN22, PTPRC, RAD51B, RASGRP1, RCAN1, REL, RELA, RIGI, RIPK2, RIT1, RORC, RPS6KA4, RTKN2, SFTPD, SH2B3, SLAIN2, SLC15A4, SLC39A11, SLC9A3, SMAD3, SMAD7, SMIM20, SMURF1, SOX4, SP140, SPRED2, STAT2, STAT3, STAT4, SYNGR1, TAB1, TAGAP, TASL, TEC, THADA, THEMIS, TNFAIP3, TNFRSF14, TNFRSF6B, TNFRSF9, TNFSF15, TNFSF4, TNIP1, TPD52, TRAF3IP2, TRIB1, TXNDC11, TYK2, UBASH3A, UBE2L3, UCN, VDR, WDFY4, ZFP36L1, ZFP90, ZMIZ1, ZNF438, ZNF668
